Paper: PMC10741492
Source: Rummagene, which extracts columns of genes from supplementary tables. Genes are given as human symbols even where the study used another organism, and not in the table's order.

Column: biomedicines-11-03240.nxml--Enzyme
Caption: deubiquitination modifications on specific proteins and their influence on the radiosensitivity of these tumors (**Table 1**)  The role of key enzymes in ubiquitination and deubiquitination in regulating the radiosensitivity of solid tumorsGMPSVDAC2Chk1, Chk2mTORTRIM25GSDMEhTERTc-KitDNA-PKcNIKTAZChk1Mxi1p21PBKMAST1FOXN2BABAM2RAD51SOX9—NRF2FOXO1KDM4CMCL1CHK2AhRTP73Rad51PDCD4MRE11CHK1BLMTopBP1H2AXSLC7A11FoxA1JNKp53H2ACD147AktFOXM1H2AubPCNAPRDX153BP1H2Bub1rpS3
Genes (38): BAP1 FBXO6 FBXW7 HACE1 HDAC6 HECTD3 KEAP1 MDM2 OTUD4 OTUD5 OTUD6A PELI1 RAD18 RING1 RNF126 RNF138 RNF168 RNF6 RNF8 SKP2 SOCS2 SOCS6 STUB1 TRAF4 TRIM21 TRIM36 UBE2D3 UBE2T UBE3C UBR5 UCHL3 USP14 USP21 USP37 USP39 USP44 USP7 USP9X

Column: biomedicines-11-03240.nxml--Substrate
Genes (27): BABAM2 BLM BSG CHEK1 CHEK2 FOXM1 FOXN2 FOXO1 GMPS GSDME H2AX KDM4C MAPK8 MAST1 MCL1 MRE11 PBK PCNA PDCD4 PRDX1 RAD51 SLC7A11 SOX9 TCEAL1 TP73 TRIM25 VDAC2
